Paper: PMC3824664
Source: Rummagene, which extracts columns of genes from supplementary tables. Genes are given as human symbols even where the study used another organism, and not in the table's order.

Column: cddis2013354a.nxml--Serum
Caption: significant difference when comparing pair-fed controls and alcohol-fed rats 3 h after LPS exposure (**Table 1**)  Increased expression of inflammatory mediators in serum and whole tissue homogenate after LPSTNFαIL-6IL-10IL-18IL-1βMCP-1Tissue
Genes (6): IL1B, CCL2, TNF, IL18, IL10, IL6
